Gene lists read by software from the paper's tables and supplementary files (Rummagene). Names were converted to human gene symbols, whatever the organism studied; row order is not kept.

Genes (9): GAPDH FLT1 EGFR AKT1 EGLN1 PIK3CA HIF1A VEGFA PRKCA
Column: molecules-28-07238.nxml--Gene
Caption: target gene level. The PCR primer sequences used in this study are shown in **Table 3**  Gene primer sequenceAKT1VEGFAHIF1APIK3CAEGFRPRKCAEGLN1FLT1GAPDH

Paper: PMC10648070
